Paper: PMC11452719 (part 4 of 4)
Source: Rummagene, which extracts columns of genes from supplementary tables. Genes are given as human symbols even where the study used another organism, and not in the table's order.

Column: 41467_2024_52943_MOESM13_ESM.xls-fig6c_fig6d-ID
Genes (268): AAK1, ABCA1, ABCG2, ABHD12B, ACKR2, ACOT11, ADORA2B, AGGF1, AIF1L, AK4, AKAP12, ANXA11, ARFGEF1, ARHGAP1, ARHGAP18, ARL8B, ASH2L, ATL3, ATP11C, B3GNT7, B4GALT4, BAK1, BARD1, BASP1, BCL11A, BCL3, BCOR, BRWD3, BTG1, CACHD1, CACNA2D2, CADM1, CALM3, CASP6, CASP8, CBFA2T2, CDH11, CEBPZ, CEP85L, CHD7, CHST2, CLDN4, CLIC4, COBLL1, COL27A1, CSTF2, CTSC, CXCL12, DBN1, DCPH1, DLC1, DND1, DPYSL2, DSG2, DUSP16, EEIG2, EGFLAM, EIF2B2, EIF4EBP2, EPB41L3, EPHA4, EXT1, FAM124A, FAM193B, FANCA, FDFT1, FGFR2, FIGN, FILIP1, FKBP4, FRAT2, FRMD4A, FUNDC1, G3BP2, GAN, GART, GATA2, GATA3, GIGYF1, GJC1, GLUD1, GMFB, GNA13, GRHL2, GRHL3, GSE1, HAS2, HAT1, HIC2, HMGB3, HNF1B, HTT, HYOU1, ID3, IDH1, IL6R, IL6ST, INSR, ITM2C, JADE2, JMY, KAZN, KDM7A, KIAA1671, KIF5A, KLF4, KLF6, KMT2C, LAMP2, LAPTM4B, LBH, LDLR, LPCAT4, LPIN1, LPP, LRATD2, LRP2, LYN, LYPD3, MACF1, MAEL, MAPK1, MED12L, MEST, MKRN1, MMAB, MOB3B, MPP1, MRS2, MSN, MT1G, MT1H, MT2A, MTA3, MYH9, MYO6, MYO9A, N4BP2, NCOA1, NECTIN2, NEFL, NMT1, NPEPPS, NR2F2, NT5DC3, NUAK2, OLR1, OTX2, PAPOLA, PCMTD2, PDGFRA, PDXK, PEG10, PELI1, PGM2L1, PHLDA1, PKP2, PLA2G4F, PLEKHA5, PLIN3, PLXNA1, PLXND1, PMAIP1, PNMA1, PNRC1, PPARGC1B, PRC1, PRCP, PRDX3, PRR13, PRRC2B, PSME4, PSRC1, PTP4A1, PTPRG, PVR, RAB11FIP4, RAB31, RAB3D, RAD54L2, RASSF8, RBPMS2, RCBTB1, REEP1, RESF1, REST, RGCC, RHOU, RNF24, ROBO1, RPN2, RPUSD3, RRAD, RSF1, RSPO3, RTN4, RUNX1T1, SCAMP1, SEC23A, SEPTIN11, SERINC5, SERPINE2, SERPINH1, SESN1, SESN3, SETD2, SFRP1, SH3BP5, SH3KBP1, SH3PXD2A, SHPK, SIAH1, SIN3A, SIPA1L2, SKIL, SKP2, SLC16A2, SLC23A2, SLC25A12, SLC25A16, SLC25A44, SLC2A1, SLC2A3, SLC35A5, SLC38A1, SLC39A10, SLC44A1, SLC4A8, SLC6A6, SMAD7, SMAGP, SOCS4, SOX17, SPPL2A, SPRY2, SPRY4, SPTSSA, SRGAP1, SRPK2, STMN1, SUSD2, TBC1D16, TCEA1, TDRP, TEAD1, TET2, TMPRSS13, TMX4, TNRC6C, TPM4, TRIM2, TRIM71, TTC39B, TUBB2B, UACA, UBAP2, UBASH3B, UHMK1, VAV2, VCAN, VSIG10, WDR1, WDR11, WLS, YIPF4, YPEL2, ZFHX3, ZFP36L2
